Gene lists read by software from the paper's tables and supplementary files (Rummagene). Names were converted to human gene symbols, whatever the organism studied; row order is not kept.

Genes (7): HSD17B1, RPLP0, HIF1A, ESRRG, VEGFA, PLAC1, HSD11B2
Column: supplementary_table_1_bor_ioac108.docx-0-Primer_set
Caption: downstream genes, and RPLP0 (60S acidic ribosomal protein P0, housekeeping gene) are listed in **Supplementary Table 1**  Click here for additional data file

Paper: PMC9476228
